Paper: PMC11101872 (part 5 of 5)
Source: Rummagene, which extracts columns of genes from supplementary tables. Genes are given as human symbols even where the study used another organism, and not in the table's order.

Column: mmc1.xlsx-ST_YoungElderly-Supplementary_Table_15
Genes (1142): AADAC, AAMP, ABCA1, ABCA5, ABCA8, ABCB1, ABCB4, ABCC3, ABHD2, ABLIM1, ABR, ABTB2, ACACB, ACADVL, ACTA2, ACTB, ACTN1, ACTR3, ACYP1, ADA2, ADAMTS12, ADAMTS4, ADAMTSL1, ADAP2, ADCY6, ADD1, ADIRF, ADORA3, AEBP1, AGAP4, AGAP9, AGPAT5, AGRP, AHNAK, AHR, AIDA, AIF1, ALAD, ALAS1, ALDH1L1, ALDH2, ALDH3A2, ALDH3B1, ALDH6A1, ALKAL2, ALOX5AP, ALPL, AMDHD1, AMOT, AMPD2, AMY2B, ANKDD1A, ANKFY1, ANKRD30B, ANXA2, ANXA4, ANXA6, AOX1, AP2M1, APCDD1, APH1B, APOBEC3C, APOC1, APOD, APOE, APOL6, APP, ARAP1, ARFGAP3, ARGLU1, ARHGAP18, ARHGAP45, ARHGEF10L, ARHGEF40, ARL17A, ARL6IP4, ARL6IP5, ARL8A, ARPC1B, ARPP19, ARRB2, ARRDC4, AS3MT, ASAP3, ASB4, ASS1, ASXL1, ATF3, ATL2, ATP10A, ATP2A2, ATP2A3, ATP2B2, ATP2B3, ATP2B4, ATP6V1B2, ATP8B1, ATP9A, ATRNL1, AVPI1, AVPR1A, AXDND1, B2M, B3GNT7, B4GALT1, BAG1, BAMBI, BBS2, BCAT2, BCL11A, BCL2L2, BCL9L, BCO2, BEX3, BEX4, BGN, BHLHE40, BIN1, BIN3, BMERB1, BMP1, BRPF3, BST2, BTAF1, BTG3, C11orf96, C12orf75, C19orf53, C1QA, C1QB, C1QC, C1R, C1S, C1orf162, C1orf198, C1orf21, C2CD2, C3, C7, CA11, CA2, CACNA1H, CACNB2, CADM1, CALD1, CALHM6, CALM3, CALN1, CALR, CAMK1, CAMK2D, CAPG, CAPN2, CAPN5, CAPNS1, CAPZB, CARD19, CARMIL1, CASP9, CAT, CBX3, CCDC141, CCL4L2, CCL5, CCN3, CCND2, CCND3, CCNI, CCNY, CCT3, CD14, CD163, CD164, CD36, CD37, CD53, CD68, CD74, CD9, CD99, CDH12, CDH2, CDK4, CDKN1A, CDV3, CEBPD, CERS2, CES2, CES3, CFI, CGNL1, CHCHD10, CHCHD2, CHGA, CHMP2B, CHPT1, CHST1, CIB2, CIITA, CIMAP1B, CKB, CLCN3, CLDN1, CLPTM1L, CLRN1, CLU, CMBL, CNN2, CNN3, CNP, CNPPD1, CNST, COA4, COBLL1, COL15A1, COL3A1, COL4A3, COMT, COQ9, CORO1A, COX14, COX7A2, COX7C, CPLX3, CREB3L2, CRISPLD2, CSDC2, CSF1R, CST3, CTDSP2, CTNNAL1, CTPS1, CTSA, CTSB, CTSD, CTSS, CTTN, CTXND1, CX3CR1, CXCR4, CYB5B, CYBA, CYBB, CYBRD1, CYP11B1, CYP11B2, CYP17A1, CYP21A2, CYP27A1, CYRIA, CYSTM1, DAB2, DAB2IP, DACH1, DCN, DCTD, DCTN4, DDB2, DDIT4, DDX17, DDX24, DDX3X, DDX3Y, DDX60, DENND5B, DEPTOR, DGAT1, DGAT2, DHCR24, DHRS3, DHX58, DKK3, DLC1, DLG4, DLGAP1, DLK1, DMAP1, DMPK, DNAI3, DNAJB4, DNAJC12, DNER, DNM2, DOCK4, DOCK8, DPP10, DPYSL2, DSTN, DUSP1, DUSP23, EBPL, ECEL1, ECH1, ECHS1, ECRG4, EDIL3, EEF1D, EEF2, EEIG1, EFEMP1, EGFR, EGR1, EHD2, EIF2B2, EIF2S1, EIF2S3, EIF3A, EIF3H, EIF3M, EIF4A2, EIF4A3, EIF4B, EIF4EBP2, EIF4G1, EIF5, ELL2, ELOVL5, EML2, EML6, ENAH, ENO1, ENO2, ENO3, ENPP2, ENPP4, ENTPD6, EPB41L3, EPCAM, EPS8L2, EPSTI1, ERN1, ERP29, ERRFI1, ERV3-1, ETS2, ETV1, ETV5, EVX1, F11R, F13A1, FABP4, FABP6, FADS2, FADS3, FAM107B, FAM120A, FAM171A1, FAM222A, FAM3C, FAM50A, FANCL, FARP1, FBXO21, FCER1G, FCGBP, FCGR2A, FCGR2B, FCGR3A, FDX1, FGD2, FGD6, FGF11, FGFR2, FGFRL1, FGG, FGL2, FKBP1A, FKBP5, FLOT1, FLRT2, FMN1, FMO3, FN3K, FNDC3A, FOS, FOSB, FOSL2, FPR3, FRK, FRMD6, FSTL3, FUS, FUT1, FUT8, G0S2, G6PD, GABBR2, GADD45B, GADD45G, GALNT13, GALNT17, GALNT2, GASK1B, GATA6, GBP2, GBP4, GCHFR, GCLM, GDI1, GGA2, GIMAP4, GIMAP5, GJA1, GLRX5, GNA13, GNAI1, GNAI2, GOPC, GPAM, GPC1, GPC3, GPC4, GPD1, GPD1L, GPI, GPRC5B, GPX3, GRAMD1A, GRIA3, GRM3, GRN, GRPEL1, GSN, GSTM1, GSTT2B, GTF2IRD1, GTF3C6, H1-4, H2AC21, H2BC5, H3-3B, HADHB, HAGH, HBA2, HCLS1, HDAC5, HDAC7, HDHD2, HDHD3, HECTD2, HELLS, HEPH, HERC6, HERPUD1, HGF, HIBADH, HIF1A, HLA-C, HLA-DMA, HLA-DMB, HLA-DPA1, HLA-DPB1, HLA-DQA1, HLA-DRA, HLA-DRB1, HLA-DRB5, HLA-E, HLA-F, HMGCR, HNRNPA0, HNRNPA2B1, HNRNPA3, HNRNPAB, HNRNPH1, HNRNPU, HOOK1, HOPX, HOXB2, HPGD, HS6ST3, HSBP1, HSD17B4, HSPA1A, HSPA1B, HSPB1, HSPB6, HSPB7, HSPD1, HSPE1, HSPG2, HTR4, HYCC1, IBTK, ID1, ID2, IER3, IFI27, IFI27L2, IFI30, IFI35, IFI44, IFI44L, IFI6, IFIH1, IFIT3, IFITM10, IFITM2, IFITM3, IFNGR1, IFT80, IGFBP4, IGFBP5, IGFBP6, IGFBP7, IGSF11, IL10RA, IL13RA1, IL1R1, IL34, INAFM1, INMT, INPP5A, INTS3, IQSEC1, IRF1, IRF9, ISG15, IST1, ITFG1, ITGA2, ITGA7, ITGB2, ITM2C, ITPR1, ITPR3, IVD, JAM2, JAZF1, JDP2, JMJD7, JPT1, JUN, KCND3, KCNH3, KCNJ5, KCNMA1, KCNMB4, KCNN2, KCTD12, KCTD3, KDELR2, KDM5D, KIAA0930, KIAA1217, KIF16B, KLF4, KLF6, KLF9, KLHDC8A, KLHL2, KLHL29, KLHL4, KLHL5, KLHL7, KLK1, KLK4, KRT18, KRT8, LAIR1, LAMA5, LAMB1, LAP3, LAPTM5, LCP2, LDLR, LEF1, LGALS3BP, LGALSL, LHFPL2, LIMCH1, LMNA, LMO3, LONRF2, LPAR6, LPCAT4, LRCH4, LRP5, LRRC8B, LRRC8D, LSM6, LSP1, LST1, LTA4H, LTBP4, LUM, LUZP2, LY6D, LYVE1, LYZ, MAF, MAFB, MAGI1, MAMDC2, MAML3, MAN1A1, MAN2A1, MAN2C1, MAP1B, MAP3K13, MAP3K5, MAPK10, MAPK13, MAPK4, MARCKSL1, MAT2A, MBOAT1, MBTPS1, MC2R, MCFD2, MCL1, MCOLN1, MDK, MDM2, MED12L, MEIS1, METTL17, MFAP5, MFGE8, MGARP, MGP, MGST1, MGST3, MICA, MICU3, MIDN, MIMS2, MINAR1, MINK1, MLEC, MLXIP, MMAB, MNDA, MOB4, MPG, MPPED2, MRC1, MS4A4A, MS4A6A, MS4A7, MT1E, MT1X, MT2A, MT3, MTAP, MVP, MX1, MXRA7, MYL9, MYO5A, MYO7A, MYRIP, NAALAD2, NAGK, NAIP, NANOS1, NAPRT, NBEAL2, NCAM1, NCAM2, NCKAP1L, NCS1, NDEL1, NDNF, NDRG2, NDRG3, NDUFA13, NDUFS1, NDUFS5, NEDD9, NEFH, NEFM, NEK7, NETO2, NFIB, NGEF, NHSL3, NIBAN2, NID1, NINJ1, NKAP, NKD1, NKD2, NLK, NME2, NME4, NONO, NOTCH2, NPAS2, NPAS3, NPC2, NPM2, NPNT, NPR3, NQO1, NR1D1, NR1H4, NR4A1, NR4A3, NRCAM, NRP1, NRXN2, NSG1, NT5DC1, NT5DC3, NTN4, NXPH1, OAS1, OAS2, OAS3, OAT, OBSL1, OGDH, OMD, OPTN, OTUD1, OXR1, P2RY2, P3H3, PABPC1, PACSIN3, PALLD, PAM, PAQR5, PARP14, PBX3, PCBP2, PCDH18, PCED1B, PCLO, PCNX1, PCSK6, PDCD6, PDE2A, PDGFD, PDGFRB, PDK1, PDK2, PDK4, PDP1, PDZRN3, PEAK1, PEG10, PER1, PER3, PEX3, PGAM1, PGRMC1, PHACTR2, PHKB, PHLDA1, PHYHIP, PIK3C2G, PIK3R1, PKIG, PLCD3, PLCL1, PLCL2, PLD5, PLEC, PLEKHO1, PLEKHO2, PLIN2, PLK3, PLS3, PLSCR1, PLSCR4, PLTP, PLXNB3, PML, PNPLA4, PNRC2, POLD2, POLR1D, POLR2L, PPFIBP2, PPIF, PPM1E, PPP1R14A, PPP1R15A, PPP3R1, PRDM5, PRDX3, PRELID3B, PREX1, PRKAB1, PRKAR2B, PRKCD, PRKG1, PRLR, PRPF39, PRPS2, PSAP, PSD4, PSMA3, PSMB10, PSMB8, PSMB9, PSME1, PSPC1, PTGDS, PTGR1, PTMS, PTPRC, PUF60, PVR, PYGB, PYGL, RAB1A, RAB31, RAB38, RAB5C, RAB5IF, RACK1, RAI14, RALGAPA1, RANBP9, RAP1GAP, RAPGEF4, RARRES2, RASAL1, RASD1, RBBP7, RBM25, RBM3, RBM39, RBPMS, REEP6, RELL2, RENBP, REPS1, REPS2, RETSAT, REXO1, REXO2, RFC3, RGCC, RGL1, RGS1, RGS2, RGS4, RGS5, RHBDD2, RHBDF2, RHOA, RHOB, RHOBTB1, RHOT2, RHOU, RIN3, RIPOR2, RNASET2, RNF10, RNF135, RNF150, RNF187, RNF19B, RNF213, RNF5, ROBO3, RORB, RPH3AL, RPRM, RRM2B, RSAD2, RSPO3, RTN4, RWDD1, S100A10, S100A11, S100A4, S100A6, SAMD3, SAMD9L, SAMHD1, SAMM50, SBSPON, SCAMP2, SCARB1, SCN1B, SCNN1A, SCUBE1, SDC3, SDC4, SELENOH, SELENOK, SELENOP, SELENOW, SEMA3B, SEMA3C, SEMA3D, SEMA6A, SEMA6B, SEPTIN4, SEPTIN6, SERF2, SERINC1, SERINC5, SERPINA5, SERPINB1, SERPINF1, SERPING1, SET, SETD5, SF1, SFMBT2, SFPQ, SGCE, SGK1, SGSH, SH3BGRL, SH3BGRL3, SH3BP4, SH3GLB2, SH3PXD2B, SH3YL1, SHH, SHOC1, SHROOM3, SIGLEC1, SIGLEC11, SIRPA, SLA, SLC11A1, SLC12A2, SLC12A4, SLC16A10, SLC16A9, SLC19A2, SLC1A3, SLC1A4, SLC22A17, SLC22A3, SLC23A2, SLC24A3, SLC25A24, SLC25A25, SLC27A6, SLC29A1, SLC2A1, SLC2A12, SLC2A4, SLC31A1, SLC37A2, SLC38A10, SLC39A14, SLC40A1, SLC44A1, SLC4A8, SLC6A9, SLCO2B1, SLIT2, SLIT3, SMAD2, SMAP2, SMIM14, SMS, SNAP25, SNCG, SNU13, SNX13, SNX3, SNX5, SOAT1, SOD1, SOD2, SOWAHB, SPART, SPATA18, SPATS2L, SPECC1, SPI1, SPOCK2, SQOR, SQSTM1, SREBF1, SRGN, SRPRA, SRSF1, SRSF2, SRSF5, SRSF7, SSTR2, ST3GAL5, ST3GAL6, STAB1, STAT1, STAT2, STAT5A, STAT6, STEAP4, STIMATE, STK3, STK32A, SULT1A1, SUMO1, SUN2, SV2B, SYNE1, SYNPO, SYTL2, TAFA4, TAFA5, TAGLN, TAP1, TARS1, TBCB, TBXAS1, TCEA3, TCEAL4, TCEAL8, TCF21, TCIRG1, TCN2, TENT5A, TEX2, TGFBI, TGM2, THBS1, THNSL2, THRSP, THSD1, THSD4, TIMP1, TIMP2, TLN1, TM7SF2, TMBIM6, TMEM106A, TMEM147, TMEM176A, TMEM176B, TMEM200A, TMEM230, TMEM38B, TMEM52, TMEM98, TNFAIP2, TNFRSF10B, TNFRSF19, TNFRSF1A, TNS1, TNS3, TOB1, TOMM34, TOMM7, TOP2B, TPD52L1, TPM2, TRAK2, TREM2, TRIB1, TRIB2, TRIM2, TRIM21, TRIM22, TRIM25, TSC22D1, TSC22D3, TSHZ2, TSPAN12, TSPAN7, TSPO, TSTD1, TTC3, TTC7A, TTLL3, TUBA4A, TXLNB, TXN2, TXNL4A, TYMP, TYROBP, UACA, UBA2, UBC, UBE2L6, UBE2V1, UBL5, UBTF, UCP1, UNC5B, UNC5C, UNC93B1, UQCC5, UQCRB, UQCRC1, USF2, USP15, USP3, USP36, USP48, USP53, USP9Y, VAMP2, VAPA, VASH1, VAT1, VAT1L, VCP, VDAC1, VEGFA, VIM, VLDLR, VOPP1, VPS13A, VSIG4, VSNL1, VWA5B2, WAC, WARS1, WASHC4, WBP2, WDR75, WHRN, WNT4, XAB2, XAF1, XBP1, YIPF3, YPEL5, YWHAG, YWHAH, ZBED11, ZBTB16, ZBTB21, ZBTB48, ZBTB7C, ZDHHC2, ZEB1, ZFAND5, ZFP36, ZFP36L1, ZFP36L2, ZFY, ZFYVE28, ZMAT3, ZMIZ2, ZNF185, ZNF331, ZNF428, ZNF536, ZRANB2

Column: mmc1.xlsx-ST_YoungElderly-Unnamed_5
Genes (757): A4GALT, AADAC, ABCA5, ABCC3, ABLIM1, ABTB2, ACACB, ACADVL, ACSL4, ACTB, ADAP2, ADD1, ADORA3, AEBP1, AGAP4, AGAP9, AGRP, AIDA, AIF1, ALAD, ALAS1, ALDH2, ALDH3A2, ALDH3B1, ALDH9A1, ALPL, ANKDD1A, ANTXR1, ANXA4, ANXA6, AOX1, APBB3, APCDD1, APOC1, APOL6, ARGLU1, ARHGDIB, ARL17A, ARPC1B, ARPP19, AS3MT, ASB4, ASS1, ASXL1, ATF3, ATL2, ATP10A, ATP2A2, ATP5MC2, ATP5MC3, ATP6V1D, ATRNL1, AVPI1, B2M, B4GALNT3, B4GALT1, BAG1, BAMBI, BBS2, BCL2L2, BCO2, BGN, BHLHE40, BIN1, BIN3, BMP1, BRI3, BRPF3, BSG, BST2, C11orf96, C1QA, C1QB, C1QC, C1R, C1S, C1orf162, C1orf21, C3, C7, C8orf33, CACNB2, CADM1, CALR, CAMK2D, CAMLG, CAPN2, CAPNS1, CAPZB, CARD19, CARMIL1, CASP9, CAT, CBR1, CBX4, CCN1, CCN2, CCN3, CCND2, CCND3, CCNI, CCNY, CCT3, CD14, CD163, CD164, CD46, CD74, CD81, CD9, CD99, CDK4, CDKN1A, CDKN1C, CEBPD, CERS2, CES2, CES3, CFI, CHCHD10, CHCHD2, CHD1, CHGA, CHMP2B, CHPT1, CIB2, CIITA, CIMAP1B, CIMIP2B, CITED2, CKB, CLDN1, CLTB, CLTC, CLU, CNN2, CNP, CNPPD1, COA4, COBLL1, COL15A1, COL1A1, COL1A2, COL3A1, COL4A1, COLEC11, CORO1A, COX14, COX17, COX6C, COX7C, CPEB4, CREBZF, CREG1, CREM, CRISPLD2, CSF1R, CSGALNACT1, CST3, CTDSP2, CTSA, CTSB, CTSD, CTSS, CYB5A, CYBA, CYBB, CYBRD1, CYP11A1, CYP11B1, CYP11B2, CYP21A2, CYP27A1, CYP3A5, CYYR1, DAB2IP, DACH1, DAP, DCN, DCTD, DDB2, DDIT4, DDX17, DDX24, DDX3X, DDX3Y, DGAT1, DHCR7, DKK3, DLC1, DLK1, DNAI3, DNM2, DPP10, DPYSL2, DSTN, DUSP1, DUSP16, DYNC1H1, DYNLL2, ECEL1, ECH1, ECPAS, EDIL3, EEF1B2, EEF1D, EEF1G, EEF2, EFEMP1, EFHD2, EIF1AX, EIF2S3, EIF3A, EIF3M, EIF4A2, EIF4A3, EIF4B, EIF4EBP2, EIF4G1, ELL2, ELOVL5, EMILIN1, EML2, ENPP2, ENPP4, EOLA1, EPHX2, EPS8L2, EPSTI1, ERMP1, ERP29, ERV3-1, ETV1, EZR, F13A1, FABP4, FABP6, FADS2, FAM107B, FAM120A, FAM3C, FBLN1, FBLN5, FBP1, FCER1G, FCGBP, FCGR3A, FDFT1, FDX1, FGF11, FGFRL1, FGG, FGL2, FKBP1A, FKBP5, FN3K, FNDC3A, FOS, FOSB, FOXK2, FSTL3, FTL, G0S2, GADD45B, GALNT2, GGA2, GHITM, GIMAP5, GJA1, GM2A, GNAI1, GNAI2, GOLM1, GPC1, GPC3, GPD1L, GPI, GPX3, GRB2, GRM3, GRN, GSTT2B, GTF3C6, GTPBP4, H3-3B, HADHB, HAGH, HCLS1, HDHD3, HERC6, HERPUD1, HEXIM1, HIBADH, HIF1A, HLA-C, HLA-DMA, HLA-DMB, HLA-DOA, HLA-DPA1, HLA-DPB1, HLA-DQA1, HLA-DRA, HLA-DRB1, HLA-DRB5, HLA-E, HLA-F, HMGCR, HMOX1, HNRNPA3, HNRNPAB, HNRNPH1, HNRNPU, HOPX, HOXA5, HOXB2, HPGD, HS1BP3, HS6ST3, HSD17B10, HSD17B4, HSP90B1, HSPB1, HSPB6, ID2, IDI1, IFI27, IFI27L2, IFI30, IFI35, IFI44, IFI44L, IFI6, IFIT3, IFITM10, IGFBP2, IGFBP5, IGFBP6, IL1R1, IL34, INMT, INSIG1, IRF1, IRF9, ISG15, ITGB2, IVD, JAZF1, JPT1, JUN, KCNA4, KCNJ5, KCNMB4, KCNN2, KDELR2, KDM5D, KIAA0930, KLF6, KLF9, KLHDC8A, KLHL15, KLHL4, KLHL7, KLK1, LAIR1, LAMA2, LAMB1, LAP3, LAPTM5, LCP1, LDLR, LHFPL2, LMO3, LMOD1, LONRF2, LRCH4, LRRC38, LRRC59, LRRC8D, LSM6, LSP1, LSS, LTBP3, LTBP4, LUM, LUZP2, LY6E, LYVE1, LYZ, MAFB, MAN2C1, MAP1B, MAP3K13, MAP3K5, MAP3K7CL, MAPK1, MAPK13, MARCKSL1, MARCO, MAT2A, MBOAT7, MBTPS1, MCFD2, MCL1, MCOLN1, MDH2, MFGE8, MGP, MGST1, MICA, MICOS10, MIMS2, MINAR1, MMAB, MMP2, MOB4, MOCOS, MPPED2, MRC1, MS4A4A, MS4A6A, MSMO1, MT1E, MT1X, MT3, MTCH1, MTSS1, MVK, MVP, MX1, MXRA7, MYL9, MYO7A, NAGK, NAIP, NAMPT, NANOS1, NAPA, NBEAL2, NCAM1, NCS1, NDEL1, NDN, NDRG2, NDUFS1, NDUFS5, NETO2, NFIL3, NGEF, NHERF1, NHP2, NIBAN2, NINJ1, NLK, NME1, NME2, NME4, NONO, NOTCH2, NPC1, NPM2, NQO1, NQO2, NR2F1, NR4A1, NR4A2, NR4A3, NRCAM, NRP1, NUPR1, NXPH1, OAS1, OAS2, OAT, OGDH, OLFM2, OLFML3, OPTN, P2RY2, P3H2, PABPC1, PALLD, PAM, PARM1, PARP9, PCBP2, PCDH18, PCSK6, PDGFD, PDK1, PDK2, PDK4, PDP1, PEBP1, PEG10, PER1, PEX3, PFDN5, PFN1, PGAM1, PGRMC1, PHACTR2, PHF10, PHLDA1, PHYHIP, PKD2, PLEC, PLEKHO1, PLIN2, PLTP, PNPLA4, PNRC2, POLD2, POLR1D, PON1, POR, PPDPF, PPIF, PPP1R14A, PPP1R15A, PRDM5, PRDX3, PREX1, PRKAR2B, PRKCD, PRLR, PRPS2, PRXL2B, PSAP, PSD3, PSMA3, PSMB10, PSMB8, PSME1, PTGDS, PTGR1, PTS, PVR, PXDN, PYGB, QPCT, QPRT, RAB20, RAB31, RAB5C, RAB7A, RACK1, RANBP2, RAP1GAP, RBBP7, RBM3, RBM47, RBP4, RBPMS, RENBP, REPS2, RETSAT, REXO1, RGN, RGS5, RHOA, RHOB, RHOBTB1, RHOBTB3, RIDA, RNASET2, RNF10, RNF11, RNF128, RNF150, RNF187, RNF5, ROBO3, RPH3AL, RRM2B, RTN4, RWDD1, S100A10, S100A13, S100A6, S100A9, SAMHD1, SAMM50, SAR1B, SAT2, SCAMP2, SCNN1A, SCPEP1, SDC1, SDC4, SDCBP, SEC13, SEC22B, SEC62, SELENOH, SELENOK, SELENOP, SELENOW, SEMA3B, SEMA6B, SEPTIN4, SEPTIN6, SERF2, SERINC5, SERPINA5, SERPINE1, SERPING1, SETD5, SFMBT2, SFPQ, SFRP4, SGCE, SGK1, SH3BGRL, SH3PXD2B, SH3YL1, SHH, SHOC1, SHROOM3, SIAH2, SIGLEC1, SIGLEC11, SLC16A2, SLC16A9, SLC1A3, SLC1A4, SLC26A2, SLC29A1, SLC3A2, SLC4A8, SLC5A3, SLC6A9, SLCO2B1, SLIT2, SMAD2, SNCG, SNX10, SNX3, SOD1, SOD2, SPART, SPECC1, SPI1, SPON2, SPTSSA, SQLE, SQSTM1, SREBF1, SRPX, SRSF1, SRSF2, SRSF3, SRSF7, ST13, ST3GAL6, STAB1, STAMBPL1, STAT1, STAT6, STEAP4, STIMATE, STK32A, STRADB, STXBP5, SULT1A1, SULT2A1, SYNE1, SYNE2, TAGLN, TAP1, TAX1BP1, TBX3, TCEAL4, TCF21, TCIRG1, TFRC, TGM2, THNSL2, THRA, TIMP1, TIMP2, TLCD5, TMBIM6, TMEM144, TMEM170A, TMEM200A, TMEM205, TMEM209, TMEM230, TMEM38B, TMEM52, TMEM97, TMEM98, TNFAIP2, TNFRSF1A, TNS1, TOB1, TOP2B, TPD52L1, TPM2, TRIM2, TRIM22, TRIM25, TRIM8, TSC22D3, TSHZ2, TSN, TSPAN12, TSPO, TSPYL1, TTC3, TUBA4A, TXN2, TYMP, TYROBP, UACA, UAP1L1, UBE2L6, UBE2V1, UBL5, UCP1, UQCRB, USP15, USP2, USP36, USP48, VAMP2, VAMP3, VASH1, VAT1, VAT1L, VCAN, VCP, VDAC1, VPS13A, VSIG4, VSNL1, VWA5B2, VWF, WARS1, WASHC4, WBP2, WHRN, WNT11, WNT4, XBP1, YPEL3, YPEL5, YWHAG, YWHAH, ZBTB21, ZDHHC19, ZDHHC2, ZFAND5, ZFP36, ZFY, ZNF331, ZRANB1

Column: mmc1.xlsx-ST_YoungElderly-Unnamed_10
Genes (704): A4GALT, AACS, AADAC, ABCA1, ABCB4, ABCC3, ABHD5, ABLIM3, ABTB2, ACADSB, ACADVL, ACAT1, ACAT2, ACLY, ACO2, ACSL1, ACSS2, ACTA2, ACTB, ADGRG1, ADIPOR2, AGAP9, AGRP, AHDC1, AIDA, AKR7A3, ALAS1, ALDH3B1, ALDOC, ALPL, ANGPTL1, ANKDD1A, ANTXR1, ANTXR2, ANXA1, ANXA4, ANXA5, ANXA6, APOC1, ARHGAP12, ARL17A, ARL6IP4, ARL8A, ARMCX2, ARPC1B, ARPC5L, ARVCF, AS3MT, ASAH1, ASB4, ATF3, ATF4, ATF5, ATL2, ATP5MC3, ATP6V1A, ATP6V1D, ATRNL1, AVPR1A, AXIN2, B2M, BABAM2, BCL2L2, BCL6, BCL9L, BEX4, BMP1, BRPF3, BSG, BTG2, C19orf53, C1QA, C1QB, C1QC, C1S, C1orf21, C3, C8orf33, CALR, CAMK1, CAMLG, CAPN2, CAPZB, CARMIL1, CAT, CAV2, CAVIN2, CBR1, CBX6, CCDC69, CCN1, CCN2, CCN3, CCND2, CCND3, CCNI, CD163, CD164, CD276, CD302, CD34, CD46, CD74, CD9, CD99, CDHR1, CDK6, CDKN1A, CDKN1C, CEBPD, CES2, CES3, CHGA, CHMP2B, CIITA, CITED2, CITED4, CLDN1, CLEC14A, CLMP, CNPPD1, COA4, COL1A2, COL3A1, COL9A2, COLEC11, COLGALT2, COQ10B, COQ8A, COX14, COX5B, COX6C, COX7C, CREM, CSF1R, CSGALNACT1, CSNK1D, CST3, CTDSP2, CTNNAL1, CTNNB1, CTSA, CTSD, CTSS, CXCL12, CXCR4, CYB561A3, CYB5B, CYBA, CYBB, CYP11A1, CYP11B1, CYP17A1, CYP21A2, CYP51A1, DCN, DDB2, DDIT4, DDR1, DDX17, DDX24, DDX3X, DDX3Y, DDX5, DECR1, DEPP1, DGAT1, DHCR7, DLK1, DNAJB9, DPP4, DSTN, DUSP1, DUSP26, DYNC1H1, DYNLL2, ECE1, ECH1, ECHS1, ECPAS, EDNRB, EEF1A2, EEF1B2, EEF2, EFHD2, EGR1, EHD1, EIF1AX, EIF2S1, EIF2S3, EIF4A1, EIF4A2, EIF4A3, EIF4B, EIF4EBP2, EIF4G1, EIF5, ELOVL5, EMILIN1, EML2, EPB41L1, ERG28, ERMP1, ERP29, ERV3-1, ESM1, ETS2, F13A1, FABP6, FADS2, FADS3, FAM107B, FAM120A, FAM3C, FAM50A, FARP1, FASN, FBLN1, FBLN5, FBP1, FCGR2B, FCGR3A, FDFT1, FDPS, FGF12, FGFR4, FGFRL1, FGG, FGL2, FKBP1A, FKBP8, FLOT1, FN1, FN3K, FNDC5, FOS, FOSB, FOXK2, FOXO4, FTH1, FUZ, G0S2, G6PD, GABARAPL1, GALNT2, GASK1B, GATD1, GBP2, GGA2, GJA1, GM2A, GNAI1, GPC3, GPD1L, GRINA, GRPEL1, GSN, GSTM1, GSTT2B, GTF2IRD1, GTF3C6, GTPBP4, GXYLT2, H4C8, HAGH, HAPSTR1, HBA2, HCLS1, HDAC7, HERPUD1, HES6, HEXIM1, HIF1A, HK2, HLA-C, HLA-DMA, HLA-DMB, HLA-DOA, HLA-DPA1, HLA-DPB1, HLA-DQA1, HLA-DRA, HLA-DRB1, HLA-DRB5, HLA-E, HLA-F, HMGCR, HNRNPA3, HNRNPAB, HNRNPH1, HOXA5, HPCAL1, HPGD, HS1BP3, HSD17B14, HSP90B1, HSPA4, HSPA5, HSPA8, HSPB6, HSPD1, HSPE1, HSPG2, HTATIP2, ID1, ID2, ID3, IDI1, IFI27, IFI30, IFI44, IFI44L, IFI6, IFIT3, IFITM10, IGFBP6, IGFBP7, IL34, IL6ST, ILRUN, INF2, INHA, INMT, INSIG1, IRF9, ITGA2, JAZF1, JPT1, JUN, KAZN, KCNK3, KCNQ1, KDELR2, KDM5D, KDR, KIAA0930, KIF16B, KLF4, KLF6, KLHL15, KLHL4, KPNA1, LAIR1, LAMA2, LAMB1, LAP3, LAPTM5, LBHD1, LCP1, LDAF1, LDLR, LEPROTL1, LHFPL6, LIFR, LIMS2, LIPA, LMO3, LMOD1, LONRF2, LPIN1, LRCH4, LRMDA, LRRC38, LRRC59, LRRC8D, LSS, LUZP2, LYZ, MANF, MAP1B, MAP2K4, MAP3K5, MAPK13, MASP1, MAT2A, MBOAT7, MBTPS1, MC2R, MCL1, MCOLN1, MDH2, MDK, ME1, MERTK, MFGE8, MGARP, MGP, MIMS2, MMAB, MMP14, MMP2, MOB4, MPP1, MRC1, MRC2, MS4A4A, MS4A6A, MSMO1, MT1E, MT1F, MT2A, MTFR1, MVD, MVK, MXI1, MXRA7, MYL9, MYO10, MYO7A, NAB1, NAIP, NBPF1, NCLN, NCOA4, NCS1, NDEL1, NDRG4, NDUFA1, NDUFS1, NGFR, NHERF1, NICOL1, NINJ1, NLK, NME1, NME2, NME4, NPAS2, NPC1, NPY1R, NQO1, NR4A1, NR4A3, NRCAM, NSDHL, NUPR1, NXPH1, OAS1, OAS2, OBSL1, OGDH, OLFM2, OLFML3, P2RY2, PABPC1, PAH, PAM, PAPSS2, PCBP2, PCDH18, PCYT2, PDE2A, PDGFRA, PDIA6, PDK1, PDP1, PEG10, PEG3, PER1, PES1, PEX3, PFDN5, PFKP, PFN1, PGAM1, PGM5, PGP, PGPEP1, PGRMC1, PHACTR2, PHPT1, PHYHIP, PID1, PKD2, PKIG, PLAAT3, PLEC, PLEKHA5, PLEKHB2, PLEKHO2, PLTP, PLVAP, PLXDC2, PNISR, PNPLA4, POLR1D, PON1, PON2, POR, PPDPF, PPIF, PPP1R14A, PPP2CB, PRDX3, PRDX4, PRDX6, PREX1, PRKACA, PRKCD, PRKD3, PRLR, PROK1, PRPS2, PRUNE2, PRXL2A, PRXL2B, PSD3, PSD4, PSMA3, PSMA5, PSMD14, PSMD6, PTEN, PTGDS, PTGR1, PTPRE, PUF60, PXDN, QPCT, QPRT, RAB11A, RAB20, RAB7A, RAB9A, RAMP3, RANBP2, RAP1GAP, RASAL1, RBM39, RDH11, RENBP, RETSAT, REXO1, RGS5, RHOB, RHOBTB3, RIDA, RIMS2, RNASET2, RNF10, RNF145, RNF150, ROBO3, RPH3AL, RTN4, RWDD1, S100A4, S100A6, S100A9, SAMM50, SAR1B, SAT2, SC5D, SCARB1, SCD, SCUBE1, SDC1, SDC3, SDCBP, SDHA, SELENOH, SELENOK, SELENOP, SEMA6B, SEPTIN4, SEPTIN6, SERF2, SERPINE1, SERPING1, SGSH, SH3BGRL, SH3PXD2B, SHISA4, SHISA8, SIAH2, SIGLEC1, SKAP1, SLC16A2, SLC19A2, SLC1A4, SLC23A2, SLC25A3, SLC30A1, SLC38A10, SLC3A2, SLC40A1, SLC50A1, SLC5A3, SLIT2, SMAD2, SMAP2, SMTN, SNAP47, SNCG, SNX10, SNX3, SPARC, SPECC1, SPI1, SPON1, SPON2, SQLE, SQSTM1, SREBF2, SRP19, SRSF1, SRSF2, SRSF7, ST3GAL5, STAB1, STARD10, STARD4, STAT1, STAT6, STEAP4, STRADB, STS, STXBP5, SULT1A1, SURF4, SV2A, SYNE1, SZRD1, TAF10, TAGLN, TAP1, TBX3, TCEAL4, TCF21, TCIRG1, TFRC, TGM2, TGOLN2, THBS1, THNSL2, THRA, TIMM10B, TIMM17A, TIMP1, TIMP2, TINAGL1, TLCD2, TLE2, TM7SF2, TMBIM6, TMEM144, TMEM229B, TMEM230, TMEM97, TNFAIP2, TNFRSF1A, TNFSF10, TNS1, TNS2, TNXB, TOB1, TOM1L2, TOMM6, TOMM7, TP53I11, TPM2, TRAK2, TRIB2, TRIM25, TRIR, TSHZ2, TSPAN12, TSPAN13, TSPO, TTC3, TXN2, TXNDC5, TXNIP, TXNL1, TYROBP, UAP1L1, UBE2L6, UBL5, UCP2, UQCRB, UQCRQ, USF2, USP22, VAMP2, VAT1, VAV2, VIM, VWF, WARS1, XBP1, YPEL3, YPEL5, YWHAG, ZBTB10, ZDHHC19, ZDHHC2, ZFAND5, ZFP36, ZFP36L1, ZFY, ZNF275, ZNF331, ZNF503, ZYX

Column: mmc1.xlsx-Phagocytosis_gene_list-Supplementary_Table_18
Genes (8): CX3CL1, CX3CR1, GPR132, P2RY12, P2RY13, P2RY14, P2RY2, P2RY6

Column: mmc1.xlsx-Phagocytosis_gene_list-Unnamed_1
Genes (27): ANO1, ANO10, ANO2, ANO3, ANO4, ANO5, ANO6, ANO7, ANO8, ANO9, ATP10A, ATP11A, ATP11C, ATP8A1, ATP8A2, C1QA, C1QB, C1QC, C3, CALR, CDC50A, SLAMF7, TUB, TULP1, XKR4, XKR8, XKR9

Column: mmc1.xlsx-Phagocytosis_gene_list-Unnamed_2
Genes (7): B2M, CD274, CD47, FCGR2B, LILRB1, PDCD1, SIRPA

Column: mmc1.xlsx-Phagocytosis_gene_list-Unnamed_3
Genes (21): ADGRB1, AXL, CD300LB, FCGR1A, GAS6, ITGAM, ITGAV, ITGAX, ITGB2, ITGB3, ITGB5, LGALS3, LRP1, MERTK, MFGE8, PROS1, STAB2, TIMD4, TREM2, TYRO3, TYROBP

Column: mmc2.pdf-0-CYP11A1
Genes (25): ACTA2, ADIPOQ, CCN3, CD4, CD68, COL1A2, CSF1R, CYB5A, CYP11B1, CYP11B2, CYP17A1, CYP21A2, DACH1, EMCN, FABP4, HSD3B2, LUM, MYH11, NCAM1, PDGFRA, PNMT, RSPO3, SULT2A1, TH, VSNL1

Column: mmc2.pdf-5-CYP11A1
Genes (26): ACTA2, ADIPOQ, CCN3, CD38, CD4, CD68, CHGA, CSF1R, CYB5A, CYP11B1, CYP11B2, CYP17A1, CYP21A2, DACH1, EMCN, FABP4, LUM, NCAM1, NR2F2, PDGFRA, RSPO3, S100A8, S100A9, SDC1, TH, VSNL1

Column: mmc2.pdf-6-PDGFRA
Genes (8): ACTA2, ADIPOQ, CD38, CD68, CSF1R, S100A8, S100A9, SDC1
